Gene lists read by software from the paper's tables and supplementary files (Rummagene). Names were converted to human gene symbols, whatever the organism studied; row order is not kept.

Genes (47): AGK AKAP11 AKTIP ARID4A BMAL2 BMP5 CDH19 CDYL CHAC1 CYBA DEFB1 DPM1 ETV1 FANCI FKBP3 GJA8 GSK3B GTPBP1 IL18 KLF6 LLPH MAF MITF MTAP NFATC2 NHERF1 NLGN1 NREP PLEKHA5 PLXND1 PNN PPP2R5C PPP6R3 QKI RAB27A RAB3C RAD51 RBP2 SAMD4A STAMBPL1 TBL1XR1 TFRC TIMP2 TNPO3 TP53BP1 TRIB1 TRIO
Column: btr213.nxml--Symbol
Caption: 47 distinct driver genes from a total of 428 distinct candidates, as shown in **Table 4**  Detailed information of the 47 predicted driver genes in the 50 CNA regions of melanomaGJA8MITFGSK3BPLXND1RBP2NLGN1TBL1XR1TFRCTRIOCDYLBMP5AGKTRIB1PPP6R3PLEKHA5ARNTL2LLPHRAB27AFANCISLC9A3R1DPM1GTPBP1RAB3CC5orf13QKIDEFB1MTAPSTAMBPL1IL18AKAP11PNNFKBP3PPP2R5CCHAC1RAD51TP53BP1AKTIPMAFCYBACDH19TNPO3ETV1TIMP2NFATC2KLF6SAMD4AARID4A

Paper: PMC3117332
